Paper: PMC7817017
Source: Rummagene, which extracts columns of genes from supplementary tables. Genes are given as human symbols even where the study used another organism, and not in the table's order.

Column: pone.0245348.s007.docx-0-Enzyme_isoform
Caption: [44]. Moreover, different AK isoforms have a prognostic biomarker potential for various cancer types (**S1 Table**)  Changes in the AK isoforms in cancer cells and tissues described in the literature.(DOCX)  Click here for additional data file
Genes (5): AK6 ADK AK2 AK4 AK1
